Source: Rummagene, which extracts columns of genes from supplementary tables. Genes are given as human symbols even where the study used another organism, and not in the table's order.

Genes (65): ATP5F1A RPL9 TM9SF3 RPL21 RPS2 DST TECR ALDH18A1 CLINT1 WWOX GIGYF2 EIF3L DYNC1H1 CDK1 STAM2 CAND1 LRBA FLNA GORASP2 EIF2AK3 RPL8 USP15 COPG2 TFG MYOF SEC61A1 EFHD2 ACBD3 RPS27A TMEM33 SUGT1 DMXL1 MYO6 COPG1 PCCA CCT2 RPS11 CAV1 STT3A SLITRK4 RTN4 CCT8 KPLCE RACK1 FKBP4 RPL28 RPL24 HGS HSP90B1 HSPA5 TCP1 RAN HNRNPM MSANTD2 DDX6 SLC4A7 GOPC FN1 RPL18 ANK3 RPL22 RPS6 SYT13 SCYL2 TNPO3
Column: 41467_2022_31862_MOESM5_ESM.xlsx-BioID_interactom_list-T_Gene_names
Caption: We next investigated whether and how Syt1**3**  Supplementary Data 3

Paper: PMC9352765
